Paper: PMC12435678 (part 1 of 2)
Source: Rummagene, which extracts columns of genes from supplementary tables. Genes are given as human symbols even where the study used another organism, and not in the table's order.

Column: pone.0330701.s002.xlsx-Feuil1-Unnamed_2
Genes (985): A4GNT, AADACL2, ABCB1, ABCC5, ABCG4, ABHD14B, ABTB1, ACAD10, ACKR1, ACOXL, ACP6, ACSS3, ACVR1C, ADAM2, ADAM7, ADAMTS9, ADCY5, ADCYAP1R1, ADD3, ADGRA3, ADGRF5, ADGRL1, ADORA2B, ADSS1, AGXT, AHSG, AICDA, AKAP13, AKAP7, AKR1B1, ALDOC, ALG1, ALKBH8, ALPK3, ALPL, ALS2, AMELX, AMIGO2, AMMECR1L, AMPD1, ANGPTL4, ANGPTL6, ANK1, ANKIB1, ANKRD13D, ANKRD22, ANKRD33B, ANKRD39, ANKRD50, ANKRD66, ANP32A, ANPEP, AOC3, APBA3, APH1A, APOBEC2, APOL3, ARHGAP20, ARHGAP6, ARHGEF4, ARID3B, ARL13A, ARVCF, ASAH2, ASCL2, ASIC2, ASMT, ATAD1, ATF6, ATG16L1, ATG2A, ATP11C, ATP2B4, ATP2C2, ATP7B, ATP8B3, ATPAF2, ATXN1L, AVEN, AVL9, B3GALNT2, B4GALNT2, B4GALT4, BACH2, BAHD1, BAIAP3, BAX, BCAP31, BCCIP, BCL2L15, BCL2L2, BEND4, BEX2, BMPR1A, BOD1L1, BPI, BPIFA3, BTBD3, BTG2, C1R, CACHD1, CACNA1C, CACNA1E, CACNA1I, CACNA2D1, CACNG4, CACNG6, CAGE1, CALHM6, CAMK2A, CAMK4, CARD10, CARMIL1, CBLB, CBLN1, CBLN4, CCDC122, CCDC149, CCDC160, CCDC17, CCDC73, CCDC83, CCDC88A, CCDC88B, CCER2, CCK, CCKBR, CCR3, CCR7, CD14, CD164L2, CD1B, CD1E, CD200, CD8B, CDC123, CDC20B, CDC25A, CDC37L1, CDC42BPA, CDH12, CDK2AP1, CDON, CEBPA, CELF4, CEP55, CERS5, CFAP251, CFAP44, CFD, CHGB, CHI3L2, CHMP4B, CHMP4C, CHRAC1, CHST1, CHST13, CHTF8, CIART, CIMIP2A, CIP2A, CIT, CKAP4, CLDN1, CLDN10, CLDN8, CLEC1A, CLEC4F, CLIP3, CLN3, CLSTN1, CLU, CLVS2, CMBL, CNKSR1, CNKSR3, CNTLN, CNTN1, COL18A1, COL22A1, COL4A4, COL5A2, COL6A3, COQ8A, CORO6, COTL1, COX19, COX6B2, COX8A, CPA6, CPAMD8, CRABP1, CRACDL, CREB3, CRY2, CRYBB1, CRYBB2, CSGALNACT1, CSMD3, CSPG4, CSPG5, CSRNP2, CSRP3, CSTF2, CTCFL, CTNNA1, CTNND1, CWC15, CYB5A, CYBB, CYGB, CYLD, CYP2S1, DAAM2, DACH1, DACH2, DARS2, DAZL, DBNDD2, DCAF11, DCBLD2, DCC, DCK, DCTN5, DDAH1, DDIT4, DDN, DDR1, DDX3Y, DDX50, DGAT1, DGKZ, DHRS7, DIP2A, DKK2, DLC1, DLX6, DMKN, DNAJB1, DNAJB7, DNAJC22, DNAJC5, DNAJC7, DNALI1, DPH3, DPY19L1, DSG3, DSP, DSTN, DUSP8, DYNLRB1, DYNLT1, DYRK2, DYRK3, E2F1, E2F5, EBF1, EFCAB9, EFHD1, EFHD2, EHF, EIF2AK1, EIF3H, EIF4G3, ELAVL3, ELF5, ELMO1, ELMOD1, ELN, ELOVL5, ELP6, EML3, ENG, ENO3, ENPEP, ENTPD3, EPS8L2, ERCC2, ERI3, ERMAP, ESYT2, ETNK2, FAM114A1, FAM124A, FAM170B, FAM174A, FBH1, FBLN2, FBXL6, FBXO24, FBXO46, FEM1B, FER, FERMT2, FGF6, FGF7, FHIP2B, FHIT, FKBP6, FLT1, FLYWCH1, FMN1, FMO1, FN1, FNDC3B, FNTB, FOSL2, FOXJ2, FOXL2, FOXN4, FRMD4A, FRMD6, FRMPD4, FSIP2, FTO, FXR2, FZD6, GABRA4, GAK, GALNT13, GAREM1, GAS1, GAS7, GASK1A, GC, GCNT2, GDPD5, GEMIN6, GFPT1, GFRA2, GHRH, GIMAP1, GJA10, GJA5, GLI3, GLI4, GLRB, GLS2, GLUL, GNA14, GNB3, GNB4, GNG4, GPR158, GPR39, GPRC5B, GPRC5D, GPX3, GRB10, GRB14, GRK4, GRM8, GSE1, GSK3A, GSTA1, GSTM1, GSTO1, GSTT4, H2AC1, H3C11, HAAO, HAO1, HAPLN2, HAS2, HAUS3, HAUS7, HCCS, HCFC1, HCFC2, HCRTR1, HECTD4, HEG1, HES6, HEY1, HHIPL1, HIPK2, HIVEP2, HMCN2, HMX2, HNRNPUL2, HOOK1, HOXA3, HOXB4, HOXD4, HPGDS, HS3ST1, HSD11B2, HSPBAP1, HTR1A, HTR1F, HTR4, ICA1, ICOS, IFI27, IFI27L2, IFNGR2, IFRD2, IFT172, IFT38, IGF2BP1, IGFBP2, IGLL1, IGSF11, IL10, IL16, IL17RC, IL2, IL23A, IL33, IL36R, ILDR1, ILDR2, INSC, INSM2, INTU, INVS, IPO13, IQCE, IQCK, IRS4, ITGA4, ITGAV, ITPR3, IZUMO3, JADE2, JAM2, JCHAIN, KAT5, KATNAL1, KATNB1, KCND3, KCNH2, KCNJ11, KCNJ16, KCNJ2, KCNK3, KIAA0319, KIAA1755, KIAA2012, KIAA2013, KIF16B, KIF1C, KIFC2, KIR3DL2, KLF7, KLHDC3, KLHL10, KLHL25, KLHL42, KLK14, KLK8, KLRD1, KRABD3, KRT13, KRT74, KRT86, KYAT1, LAMB1, LAMC2, LAMC3, LAPTM4A, LAT, LDHAL6B, LDHB, LDLR, LEMD3, LEPROTL1, LHX4, LIMA1, LKAAEAR1, LMAN2L, LMNA, LMNTD1, LOXL1, LOXL4, LPAR2, LRFN5, LRIG3, LRP11, LRPAP1, LRRC17, LRRC3B, LRRIQ3, LRTM2, LRTOMT, LTBP1, LTBP3, LTC4S, LVRN, LYL1, LYPD2, LYZL1, MAD1L1, MADCAM1, MAFK, MAGEB16, MAGED4B, MAGI3, MANF, MAP2K5, MAP3K12, MAPKAPK3, MARCKSL1, MARK2, MATN2, MATN4, MCF2L, MED12, MEIS1, MEIS3, MESD, MET, MGAT2, MGAT3, MLLT1, MLLT10, MLXIP, MMAB, MMP15, MMP16, MMP23B, MOGAT2, MOSPD2, MPC1L, MPC2, MPEG1, MPL, MRGPRF, MRO, MS4A7, MSRB1, MSX1, MTBP, MTERF2, MTG1, MTHFD2L, MTIF3, MUC1, MUC4, MUSK, MUSTN1, MYADM, MYH11, MYH14, MYH3, MYH7, MYL10, MYL2, MYL9, MYLK, MYO10, MYO18A, MYOM1, MZB1, NAA16, NBEAL2, NCAPG2, NCOR1, NCS1, NEB, NEDD1, NEDD4L, NEFL, NEK11, NELFA, NETO1, NEURL1B, NFIL3, NGEF, NHSL1, NIBAN2, NIPA2, NME8, NOSTRIN, NR0B1, NR2F2, NRCAM, NRG1, NRTN, NSUN5, NT5C3B, NTN4, NUP42, NUP54, NXPH1, OAZ2, OFD1, OOEP, OPALIN, OPLAH, OR10A4, OR10T2, OR13H1, OR13J1, OR2AG2, OR2H1, OR4D9, OR52E2, OR52E6, OR5B2, OR5D18, OR5K3, OR8D4, ORAI1, OSBP2, OSBPL5, OSGIN1, OTOS, OTUD3, P2RX4, P2RX6, P2RY2, P2RY6, PACSIN1, PADI1, PAEP, PAM, PARK7, PARVB, PBXIP1, PCBP4, PCDH8, PCDHGA6, PCDHGB4, PCNP, PCNX4, PCP4L1, PCTP, PDAP1, PDE1A, PDE6B, PDHX, PDP1, PER1, PF4, PFKFB1, PFKFB4, PGM5, PHLDA1, PHLDB2, PHTF2, PIH1D1, PIK3R3, PINLYP, PIP4P2, PISD, PKP3, PLCXD1, PLD2, PLEC, PLEKHG6, PLEKHH1, PLEKHM3, PLN, PLSCR3, PM20D1, PMEPA1, PMPCA, PNPLA7, POC1B, POLDIP2, POLL, PPA2, PPARD, PPFIA3, PPM1H, PPP1R1C, PRKCA, PRKCI, PRKCZ, PRKD1, PROCR, PROX2, PRSS16, PRSS54, PRSS8, PSMA7, PTGR1, PTH, PTK2, PTP4A2, PTPRJ, PTPRK, PVRIG, PXMP4, RAB11FIP5, RAB35, RAB3C, RAB3GAP2, RAB43, RAB5C, RALGAPA1, RALGAPA2, RAMP1, RAMP2, RAPGEF3, RAPGEF4, RAPSN, RARB, RARRES2, RBFOX3, RBP4, RDH16, REEP2, RELL2, REP15, REST, REV3L, RFNG, RFX7, RGMB, RHOF, RHOQ, RIN3, RIOK2, RIPOR1, RNF126, RNF169, ROBO1, ROCK2, RORB, RORC, RPGR, RPIA, RPS24, RRP1B, RTL4, S100A10, S100A7, S100G, SACK1B, SALL2, SARAF, SBK1, SCAI, SCAMP5, SCARF1, SCD5, SCG5, SCGB1A1, SCN11A, SCRN2, SCRN3, SDC2, SDC4, SEC14L2, SEC24D, SEC61A1, SEMA4A, SENP3, SERP1, SERPINB12, SERPINB9, SERPING1, SERTAD3, SETD5, SFT2D3, SFTPA1, SGCD, SH3GL3, SH3PXD2A, SHANK1, SHANK2, SHBG, SHISAL1, SHMT1, SHTN1, SIRT5, SKAP2, SKP2, SLC16A10, SLC1A3, SLC22A16, SLC22A17, SLC22A4, SLC25A16, SLC27A6, SLC30A4, SLC37A3, SLC39A11, SLC46A2, SLC4A10, SLC5A11, SLC5A2, SLC5A6, SLC68A1, SLC6A2, SLC9A5, SLCO1A2, SLITRK4, SLN, SMARCD3, SMC1A, SMTNL1, SMYD4, SNAPC3, SNCAIP, SNRPF, SNURF, SNX19, SOCS4, SOHLH2, SORD, SOWAHA, SOX15, SOX5, SPACA1, SPAM1, SPATA13, SPC24, SPDYA, SPEN, SPIN2A, SPINK5, SPNS2, SPNS3, SPRYD3, SPTSSA, SREBF2, SRL, SRP72, SRRM4, SRXN1, ST18, ST7L, STAG3, STAR, STARD13, STARD3, STARD8, STAT5A, STEAP3, STK40, STMN2, STMN4, STON2, SUFU, SYCE1, SYNPO, SYNPO2L, SZT2, TACC1, TACC2, TAF1A, TAF1C, TAF8, TAOK2, TARBP2, TBC1D10C, TBC1D8, TBC1D9B, TBCE, TCERG1, TCF20, TCF23, TCL1B, TCN2, TCOF1, THAP7, THBS2, THOC1, THRB, THSD7A, TIAM1, TIPE3, TK2, TKT, TKTL1, TLCD5, TLE1, TLR3, TLR4, TMCC1, TMEM132A, TMEM150A, TMEM163, TMEM178A, TMEM201, TMEM38A, TMEM59L, TMEM62, TMEM95, TMPRSS13, TMPRSS9, TNFRSF17, TNFRSF18, TNFSF14, TNFSF15, TNIK, TNKS, TNMD, TNS3, TP53I11, TPGS1, TPM2, TPP1, TRA, TRAF1, TRIB3, TRIM16, TRIP10, TRPM1, TRPM6, TRPS1, TSPAN9, TTC19, TTPA, TUBA4A, TUBB1, TUBGCP2, TUT4, TXK, TXNDC5, UBALD2, UBE2A, UBTF, UCHL5, UGT1A6, UGT2A1, UNC13B, UNC5B, USF1, USP13, USP30, USP31, USP37, USP40, VAMP1, VASH1, VEGFC, VGLL4, VIPAS39, VLDLR, VNN1, VPS13D, VPS26B, VWCE, WAC, WASHC1, WDFY1, WDR47, WIPF3, WIPI1, WNT7A, XPC, XPR1, XXYLT1, YARS2, YPEL2, ZAR1L, ZBBX, ZC3H12C, ZCRB1, ZDHHC1, ZER1, ZFHX3, ZFP57, ZFP64, ZFPM2, ZHX3, ZKSCAN2, ZNF114, ZNF165, ZNF180, ZNF212, ZNF227, ZNF322, ZNF366, ZNF383, ZNF397, ZNF419, ZNF462, ZNF532, ZNF599, ZNF618, ZNF692, ZNF75A, ZNF773, ZNF775, ZNF792, ZNF821, ZNF827, ZNG1B, ZSWIM6, ZSWIM7

Column: pone.0330701.s003.xlsx-Feuil1-Unnamed_2
Genes (734): A2M, ABCA5, ABCA7, ABCB8, ABCC10, ABCC4, ABTB1, ACACB, ACOX2, ACSM5, ACSS3, ACVRL1, ADAM32, ADAMDEC1, ADAMTS6, ADCY3, ADGRF5, ADGRL1, ADGRL4, AFF1, AGK, AGR2, AGXT, AIF1, AK4, ALDH1A3, ALDOC, ALLC, ALPL, ALS2, AMOTL2, AMPH, ANK1, ANK3, ANKS1A, ANP32A, ANPEP, ANXA3, APH1A, APOBEC2, ARHGAP4, ARHGEF37, ARID3A, ARL8B, ARPC3, ARRDC4, ARRDC5, ASMT, ASPG, ATG7, ATP1A1, AVEN, B3GALT1, BASP1, BAX, BCAS4, BCL2L11, BEND4, BHLHE41, BIRC3, BMP5, BMP6, BMPR1A, BMPR1B, BNIP3, BSPRY, BTN3A2, BTNL9, C1RL, C4BPB, C5AR1, CA3, CACHD1, CALML4, CAPRIN2, CATSPER3, CAV1, CBLB, CBLN1, CBY1, CCBE1, CCDC134, CCDC18, CCL21, CCL27, CCR8, CD14, CD1B, CD2, CD200, CD3G, CD5L, CD7, CD8B, CDC123, CDC37L1, CDC42BPA, CDC42BPG, CDH2, CDK8, CDT1, CENPK, CERS5, CFH, CHGA, CHIC1, CHPT1, CHRDL1, CHRND, CHST1, CHST11, CHTF8, CIART, CIB2, CIST1, CKAP4, CLEC14A, CLEC2D, CLIP1, CLK4, CLUL1, CLXN, CNKSR2, CNOT4, COL18A1, COL21A1, COL9A2, COX19, COX6B1, CPA3, CPNE5, CPSF2, CRABP1, CRABP2, CREB3L1, CREB3L2, CRLS1, CRYBA1, CRYBA4, CTDSP1, CTF1, CTNND1, CTNS, CTSH, CTTNBP2NL, CUL7, CUX1, CXCR2, CYBB, CYCS, CYP19A1, CYP27C1, CYP2U1, CYP7B1, DAGLB, DCAKD, DCC, DCK, DDX17, DHCR24, DHX35, DLC1, DLL1, DLX3, DMAC2, DNAAF4, DNAI2, DNAJB1, DNAJC1, DNAJC6, DNAJC7, DNASE1, DNASE1L2, DNM3, DPP6, DPY19L2, DPYSL4, DRC7, DSG1, DTWD1, DUSP16, DUSP6, DYRK2, DZIP1, ECI2, EDARADD, EDIL3, EEF1A2, EEF1AKMT1, EFEMP1, EFHD2, EFNA5, EFNB1, EFTUD2, EGFL8, EHD4, EHF, EID3, EIF5A2, ELANE, ELAVL3, ELMO1, ELMO2, ELMOD3, ELN, ELOVL4, EMC3, EMILIN2, EMILIN3, EMP1, ENAH, ENO3, EPB41L4B, EPN1, ERAP1, ESR1, ESRP1, ETNK2, EVX2, EXTL1, F11, F3, FAM124A, FAM124B, FAM149A, FAM162A, FAM25A, FAM53B, FAR1, FBXO46, FCAMR, FERMT2, FEZF2, FGF9, FGFR2, FN1, FNDC3B, FNDC5, FOSL2, FOXE1, FRS3, FXYD5, FZD4, G0S2, G6PC1, GABBR1, GABRB1, GAD1, GADL1, GAL, GALM, GARIN3, GGCX, GGT7, GHR, GIMAP1, GLIS3, GLMP, GLRB, GLUL, GML, GNLY, GPANK1, GPR153, GRB10, GREB1, GREM1, GRIA2, GRIA3, GRK5, GRN, GSG1L2, GZF1, H2BC14, HACD1, HAGHL, HAUS8, HERC4, HHIPL1, HIGD2A, HIRA, HMCN2, HNF4A, HNRNPUL2, HOOK1, HOXA3, HOXC11, HRC, HS3ST1, HSD17B12, HSD17B13, HSD17B8, HSPA4L, HTR1F, HTR3B, IDO2, IFI27L2, IFIT2, IFRD2, IFT25, IGF2, IGF2BP3, IGFBP7, IGSF1, IGSF5, IL15, IL1RN, IMPA2, INO80C, IQCF5, IQCK, ITGA11, ITGAE, ITGB2, ITGB3BP, ITIH3, ITIH5, ITM2C, JUN, KANSL3, KAZALD1, KAZN, KBTBD3, KCNH7, KCNIP4, KCTD7, KDM5B, KIAA2013, KIF13B, KIF15, KIF1C, KIF21A, KIF9, KITLG, KLF8, KLHDC3, KLHL41, KLRF1, KMT5A, KPNA6, KRABD3, KRT17, KRT36, KRT74, KRTAP10-2, LAMC2, LAPTM4A, LAT, LCORL, LGR6, LHX2, LIME1, LINGO2, LINS1, LIPG, LIPT2, LIX1, LMNA, LOXL4, LRIG2, LRP8, LRRC25, LRRC3B, LRRC49, LSM5, LY75, LYL1, LYN, LYNX1, LYRM7, MANEA, MARCHF7, MARK1, MATR3, MBOAT2, MCOLN2, MEGF8, MEIS2, METTL22, MIDEAS, MIS18BP1, MLH3, MLLT11, MLXIP, MOG, MOGAT2, MPEG1, MPIG6B, MPND, MPP7, MROH9, MS4A7, MT1A, MTA2, MTG1, MTNR1A, MUC16, MYADM, MYH14, MYO10, MYOT, MYOZ2, MZT1, N4BP2, NAGS, NAIP, NCOA6, NCR3LG1, NDRG4, NDST4, NECTIN2, NELL2, NEXMIF, NFKBIA, NFXL1, NGEF, NGFR, NIBAN2, NKAIN2, NLRP9, NMB, NMNAT2, NOAZFP, NOMO2, NOS3, NPHS1, NR1H3, NR3C2, NR4A3, NRP1, NRSN2, NSMF, NUMB, NUTM1, NXPH4, OAZ2, OGN, OR10AD1, OR10K1, OR10R2, OR4F15, OR4K2, OR4S1, OR52E8, OR5V1, OR6C76, OR6P1, OS9, OXER1, P2RX1, P2RY10, P2RY13, P2RY2, P4HA2, PANK4, PAPSS2, PARD6G, PARVA, PAX9, PBX2, PBXIP1, PCBP3, PCDH17, PCDHGA6, PDAP1, PDE4A, PDE6C, PDGFB, PDK4, PEAK1, PGK2, PID1, PIGA, PIK3C2G, PINK1, PINLYP, PISD, PJVK, PKN2, PLD2, PLEKHH1, PLEKHH3, PLEKHM1, PLET1, PLIN5, PLK5, PNPLA7, POLDIP3, POLN, POLR1H, PPM1B, PPOX, PPP1R8, PRICKLE1, PRICKLE4, PRKAA2, PRKACB, PRKCI, PRKD1, PRKRA, PRRG4, PRRT1, PTGR1, PTP4A2, PTPRD, PTPRM, PTPRU, PTPRZ1, PURA, PVRIG, PYGM, RAB35, RAB5C, RAB9B, RABGAP1L, RAD23B, RAF1, RAPGEF3, RASGRP2, RBM19, RBM38, RBSN, RCAN2, REC8, RECQL4, REEP6, RELN, RETREG3, RFT1, RGL2, RIMS2, RLBP1, RNF207, ROBO1, RPH3A, RPIA, RPL14, RPL30, RPL5, RPL8, RPS2, RRH, RSRP1, RUNX1T1, RYR1, SALL1, SBK1, SCD5, SCIMP, SCLT1, SCN1A, SCN2B, SCRN3, SDK1, SDSL, SEC14L3, SEC22B, SEC61A2, SELPLG, SENP3, SERPINB4, SERPINB7, SERPINE1, SETD4, SETMAR, SEZ6L2, SF1, SH3BP4, SH3RF1, SHANK3, SHISAL1, SHROOM2, SIM2, SIT1, SIX2, SIX5, SLA2, SLC10A6, SLC12A8, SLC16A13, SLC16A3, SLC22A17, SLC25A15, SLC25A6, SLC27A2, SLC30A9, SLC35G2, SLC36A3, SLC37A3, SLC3A1, SLC46A1, SLC46A3, SLC5A2, SLC5A5, SLC6A14, SLC6A9, SLITRK1, SLURP1, SMAD1, SMAD3, SMC1B, SMC4, SMIM18, SMPX, SNX29, SNX33, SNX9, SOX5, SPAM1, SPARCL1, SPIN2A, SREBF2, SRSF3, ST3GAL6, STAT3, STATH, STEAP3, STMN1, STRA8, SULT1C2, SULT1C3, SUN2, SURF6, SV2B, SVOPL, SYCN, SYNGR1, SYNPO, SYT14, TAF1C, TAF7L, TAOK2, TAP2, TAS2R39, TBC1D8, TCF20, TCF7L2, TCL1B, TCN2, TCTN1, TEX14, TFAP2D, TFCP2, TFCP2L1, TFEB, TGFB3, TGOLN2, THUMPD2, TINF2, TIRAP, TLCD3B, TLE5, TLE6, TLR3, TLR5, TLR8, TM9SF3, TMC6, TMC8, TMCO5A, TMEM140, TMEM170A, TMEM220, TMEM255B, TMEM44, TMEM50B, TMEM51, TNC, TNFRSF11B, TNP1, TNRC6C, TNS1, TP53INP1, TP53RK, TPSAB1, TPT1, TRA, TRAM1L1, TRAT1, TRIB3, TRIM16, TRIM42, TRMT10B, TRPC4, TSPAN6, TTLL8, TTLL9, TTPAL, TTYH2, UBAC2, UBALD2, UBE2E1, ULBP3, UPF2, USP1, UTP20, VRK2, VSIG10L, WDFY1, WDR86, WFDC3, WFDC9, WWC1, XKR4, XPO7, XYLT2, ZBTB26, ZBTB5, ZFYVE27, ZFYVE9, ZIC3, ZKSCAN4, ZMYND11, ZNF181, ZNF197, ZNF280B, ZNF280D, ZNF358, ZNF383, ZNF461, ZNF518A, ZNF555, ZNF565, ZNF572, ZNF596, ZNF618, ZNF622, ZNF683, ZNF740, ZNF829, ZNF891, ZSCAN26, ZSWIM3, ZSWIM7

Column: pone.0330701.s003.xlsx-Feuil2-GeneName
Genes (735): A2M, ABCA5, ABCA7, ABCB8, ABCC10, ABCC4, ABTB1, ACACB, ACOX2, ACSM5, ACSS3, ACVRL1, ADAM32, ADAMDEC1, ADAMTS6, ADCY3, ADGRF5, ADGRL1, ADGRL4, AFF1, AGK, AGR2, AGXT, AIF1, AK4, ALDH1A3, ALDOC, ALLC, ALPL, ALS2, AMOTL2, AMPH, ANK1, ANK3, ANKS1A, ANP32A, ANPEP, ANXA3, APH1A, APOBEC2, ARHGAP4, ARHGEF37, ARID3A, ARL8B, ARPC3, ARRDC4, ARRDC5, ASMT, ASPG, ATG7, ATP1A1, AVEN, B3GALT1, BASP1, BAX, BCAS4, BCL2L11, BEND4, BEX2, BHLHE41, BIRC3, BMP5, BMP6, BMPR1A, BMPR1B, BNIP3, BSPRY, BTN3A2, BTNL9, C1RL, C4BPB, C5AR1, CA3, CACHD1, CALML4, CAPRIN2, CATSPER3, CAV1, CBLB, CBLN1, CBY1, CCBE1, CCDC134, CCDC18, CCL21, CCL27, CCR8, CD14, CD1B, CD2, CD200, CD3G, CD5L, CD7, CD8B, CDC123, CDC37L1, CDC42BPA, CDC42BPG, CDH2, CDK8, CDT1, CENPK, CERS5, CFH, CHGA, CHIC1, CHPT1, CHRDL1, CHRND, CHST1, CHST11, CHTF8, CIART, CIB2, CIST1, CKAP4, CLEC14A, CLEC2D, CLIP1, CLK4, CLUL1, CLXN, CNKSR2, CNOT4, COL18A1, COL21A1, COL9A2, COX19, COX6B1, CPA3, CPNE5, CPSF2, CRABP1, CRABP2, CREB3L1, CREB3L2, CRLS1, CRYBA1, CRYBA4, CTDSP1, CTF1, CTNND1, CTNS, CTSH, CTTNBP2NL, CUL7, CUX1, CXCR2, CYBB, CYCS, CYP19A1, CYP27C1, CYP2U1, CYP7B1, DAGLB, DCAKD, DCC, DCK, DDX17, DHCR24, DHX35, DLC1, DLL1, DLX3, DMAC2, DNAAF4, DNAI2, DNAJB1, DNAJC1, DNAJC6, DNAJC7, DNASE1, DNASE1L2, DNM3, DPP6, DPY19L2, DPYSL4, DRC7, DSG1, DTWD1, DUSP16, DUSP6, DYRK2, DZIP1, ECI2, EDARADD, EDIL3, EEF1A2, EEF1AKMT1, EFEMP1, EFHD2, EFNA5, EFNB1, EFTUD2, EGFL8, EHD4, EHF, EID3, EIF5A2, ELANE, ELAVL3, ELMO1, ELMO2, ELMOD3, ELN, ELOVL4, EMC3, EMILIN2, EMILIN3, EMP1, ENAH, ENO3, EPB41L4B, EPN1, ERAP1, ESR1, ESRP1, ETNK2, EVX2, EXTL1, F11, F3, FAM124A, FAM124B, FAM149A, FAM162A, FAM25A, FAM53B, FAR1, FBXO46, FCAMR, FERMT2, FEZF2, FGF9, FGFR2, FN1, FNDC3B, FNDC5, FOSL2, FOXE1, FRS3, FXYD5, FZD4, G0S2, G6PC1, GABBR1, GABRB1, GAD1, GADL1, GAL, GALM, GARIN3, GGCX, GGT7, GHR, GIMAP1, GLIS3, GLMP, GLRB, GLUL, GML, GNLY, GPANK1, GPR153, GRB10, GREB1, GREM1, GRIA2, GRIA3, GRK5, GRN, GSG1L2, GZF1, H2BC14, HACD1, HAGHL, HAUS8, HERC4, HHIPL1, HIGD2A, HIRA, HMCN2, HNF4A, HNRNPUL2, HOOK1, HOXA3, HOXC11, HRC, HS3ST1, HSD17B12, HSD17B13, HSD17B8, HSPA4L, HTR1F, HTR3B, IDO2, IFI27L2, IFIT2, IFRD2, IFT25, IGF2, IGF2BP3, IGFBP7, IGSF1, IGSF5, IL15, IL1RN, IMPA2, INO80C, IQCF5, IQCK, ITGA11, ITGAE, ITGB2, ITGB3BP, ITIH3, ITIH5, ITM2C, JUN, KANSL3, KAZALD1, KAZN, KBTBD3, KCNH7, KCNIP4, KCTD7, KDM5B, KIAA2013, KIF13B, KIF15, KIF1C, KIF21A, KIF9, KITLG, KLF8, KLHDC3, KLHL41, KLRF1, KMT5A, KPNA6, KRABD3, KRT17, KRT36, KRT74, KRTAP10-2, LAMC2, LAPTM4A, LAT, LCORL, LGR6, LHX2, LIME1, LINGO2, LINS1, LIPG, LIPT2, LIX1, LMNA, LOXL4, LRIG2, LRP8, LRRC25, LRRC3B, LRRC49, LSM5, LY75, LYL1, LYN, LYNX1, LYRM7, MANEA, MARCHF7, MARK1, MATR3, MBOAT2, MCOLN2, MEGF8, MEIS2, METTL22, MIDEAS, MIS18BP1, MLH3, MLLT11, MLXIP, MOG, MOGAT2, MPEG1, MPIG6B, MPND, MPP7, MROH9, MS4A7, MT1A, MTA2, MTG1, MTNR1A, MUC16, MYADM, MYH14, MYO10, MYOT, MYOZ2, MZT1, N4BP2, NAGS, NAIP, NCOA6, NCR3LG1, NDRG4, NDST4, NECTIN2, NELL2, NEXMIF, NFKBIA, NFXL1, NGEF, NGFR, NIBAN2, NKAIN2, NLRP9, NMB, NMNAT2, NOAZFP, NOMO2, NOS3, NPHS1, NR1H3, NR3C2, NR4A3, NRP1, NRSN2, NSMF, NUMB, NUTM1, NXPH4, OAZ2, OGN, OR10AD1, OR10K1, OR10R2, OR4F15, OR4K2, OR4S1, OR52E8, OR5V1, OR6C76, OR6P1, OS9, OXER1, P2RX1, P2RY10, P2RY13, P2RY2, P4HA2, PANK4, PAPSS2, PARD6G, PARVA, PAX9, PBX2, PBXIP1, PCBP3, PCDH17, PCDHGA6, PDAP1, PDE4A, PDE6C, PDGFB, PDK4, PEAK1, PGK2, PID1, PIGA, PIK3C2G, PINK1, PINLYP, PISD, PJVK, PKN2, PLD2, PLEKHH1, PLEKHH3, PLEKHM1, PLET1, PLIN5, PLK5, PNPLA7, POLDIP3, POLN, POLR1H, PPM1B, PPOX, PPP1R8, PRICKLE1, PRICKLE4, PRKAA2, PRKACB, PRKCI, PRKD1, PRKRA, PRRG4, PRRT1, PTGR1, PTP4A2, PTPRD, PTPRM, PTPRU, PTPRZ1, PURA, PVRIG, PYGM, RAB35, RAB5C, RAB9B, RABGAP1L, RAD23B, RAF1, RAPGEF3, RASGRP2, RBM19, RBM38, RBSN, RCAN2, REC8, RECQL4, REEP6, RELN, RETREG3, RFT1, RGL2, RIMS2, RLBP1, RNF207, ROBO1, RPH3A, RPIA, RPL14, RPL30, RPL5, RPL8, RPS2, RRH, RSRP1, RUNX1T1, RYR1, SALL1, SBK1, SCD5, SCIMP, SCLT1, SCN1A, SCN2B, SCRN3, SDK1, SDSL, SEC14L3, SEC22B, SEC61A2, SELPLG, SENP3, SERPINB4, SERPINB7, SERPINE1, SETD4, SETMAR, SEZ6L2, SF1, SH3BP4, SH3RF1, SHANK3, SHISAL1, SHROOM2, SIM2, SIT1, SIX2, SIX5, SLA2, SLC10A6, SLC12A8, SLC16A13, SLC16A3, SLC22A17, SLC25A15, SLC25A6, SLC27A2, SLC30A9, SLC35G2, SLC36A3, SLC37A3, SLC3A1, SLC46A1, SLC46A3, SLC5A2, SLC5A5, SLC6A14, SLC6A9, SLITRK1, SLURP1, SMAD1, SMAD3, SMC1B, SMC4, SMIM18, SMPX, SNX29, SNX33, SNX9, SOX5, SPAM1, SPARCL1, SPIN2A, SREBF2, SRSF3, ST3GAL6, STAT3, STATH, STEAP3, STMN1, STRA8, SULT1C2, SULT1C3, SUN2, SURF6, SV2B, SVOPL, SYCN, SYNGR1, SYNPO, SYT14, TAF1C, TAF7L, TAOK2, TAP2, TAS2R39, TBC1D8, TCF20, TCF7L2, TCL1B, TCN2, TCTN1, TEX14, TFAP2D, TFCP2, TFCP2L1, TFEB, TGFB3, TGOLN2, THUMPD2, TINF2, TIRAP, TLCD3B, TLE5, TLE6, TLR3, TLR5, TLR8, TM9SF3, TMC6, TMC8, TMCO5A, TMEM140, TMEM170A, TMEM220, TMEM255B, TMEM44, TMEM50B, TMEM51, TNC, TNFRSF11B, TNP1, TNRC6C, TNS1, TP53INP1, TP53RK, TPSAB1, TPT1, TRA, TRAM1L1, TRAT1, TRIB3, TRIM16, TRIM42, TRMT10B, TRPC4, TSPAN6, TTLL8, TTLL9, TTPAL, TTYH2, UBAC2, UBALD2, UBE2E1, ULBP3, UPF2, USP1, UTP20, VRK2, VSIG10L, WDFY1, WDR86, WFDC3, WFDC9, WWC1, XKR4, XPO7, XYLT2, ZBTB26, ZBTB5, ZFYVE27, ZFYVE9, ZIC3, ZKSCAN4, ZMYND11, ZNF181, ZNF197, ZNF280B, ZNF280D, ZNF358, ZNF383, ZNF461, ZNF518A, ZNF555, ZNF565, ZNF572, ZNF596, ZNF618, ZNF622, ZNF683, ZNF740, ZNF829, ZNF891, ZSCAN26, ZSWIM3, ZSWIM7

Column: pone.0330701.s003.xlsx-Feuil2-GeneName_1
Genes (629): A2M, ABCA5, ABCA7, ABCB8, ABCC10, ABCC4, ABTB1, ACOX2, ACSM5, ACSS3, ACVRL1, ADAM32, ADAMDEC1, ADAMTS6, ADCY3, ADGRF5, ADGRL4, AGK, AGR2, AGXT, AIF1, AK4, ALDH1A3, ALDOC, ALLC, ALPL, ALS2, AMPH, ANK1, ANKS1A, ANP32A, ANPEP, ANXA3, APH1A, APOBEC2, ARID3A, ARL8B, ARPC3, ARRDC4, ARRDC5, ASMT, ASPG, ATG7, ATP1A1, AVEN, B3GALT1, BASP1, BAX, BCAS4, BCL2L11, BHLHE41, BIRC3, BMP5, BMP6, BMPR1A, BMPR1B, BNIP3, BSPRY, BTN3A2, BTNL9, C1RL, C4BPB, C5AR1, CA3, CACHD1, CALML4, CAPRIN2, CAV1, CBLB, CBLN1, CBY1, CCBE1, CCDC134, CCL27, CCR8, CD14, CD1B, CD2, CD200, CD3G, CD5L, CD7, CD8B, CDC123, CDC37L1, CDC42BPA, CDH2, CDK8, CDT1, CENPK, CERS5, CFH, CHGA, CHIC1, CHPT1, CHRDL1, CHST1, CHST11, CHTF8, CIART, CIB2, CIST1, CKAP4, CLEC14A, CLEC2D, CLIP1, CLK4, CLUL1, CNKSR2, CNOT4, COL18A1, COL21A1, COL9A2, COX19, COX6B1, CPA3, CPNE5, CRABP1, CRABP2, CREB3L1, CREB3L2, CRLS1, CRYBA1, CRYBA4, CTNND1, CTSH, CTTNBP2NL, CUL7, CXCR2, CYBB, CYCS, CYP27C1, CYP2U1, CYP7B1, DAGLB, DCK, DDX17, DHCR24, DHX35, DLC1, DLL1, DLX3, DMAC2, DNAAF4, DNAI2, DNAJB1, DNAJC1, DNAJC6, DNAJC7, DNM3, DPP6, DPY19L2, DPYSL4, DRC7, DSG1, DTWD1, DUSP16, DUSP6, DYRK2, DZIP1, EDARADD, EDIL3, EEF1A2, EEF1AKMT1, EFEMP1, EFHD2, EFNA5, EFNB1, EFTUD2, EGFL8, EHD4, EHF, EID3, EIF5A2, ELANE, ELAVL3, ELMO1, ELMO2, ELN, ELOVL4, EMC3, EMILIN2, EMILIN3, EMP1, ENAH, ENO3, EPB41L4B, EPN1, ERAP1, ESR1, ESRP1, ETNK2, EXTL1, F3, FAM124A, FAM124B, FAM149A, FAM53B, FAR1, FBXO46, FCAMR, FERMT2, FGF9, FGFR2, FNDC3B, FNDC5, FOSL2, FOXE1, FRS3, G0S2, G6PC1, GABBR1, GABRB1, GAD1, GAL, GALM, GARIN3, GGCX, GHR, GIMAP1, GLIS3, GLUL, GML, GNLY, GPANK1, GPR153, GRB10, GREB1, GREM1, GRIA2, GRIA3, GRK5, GRN, GSG1L2, GZF1, H2BC14, HACD1, HAGHL, HAUS8, HERC4, HHIPL1, HMCN2, HNF4A, HNRNPUL2, HOOK1, HOXC11, HRC, HS3ST1, HSD17B12, HSD17B13, HSPA4L, HTR1F, HTR3B, IDO2, IFI27L2, IFIT2, IFRD2, IFT25, IGF2BP3, IGFBP7, IGSF1, IGSF5, IL15, IL1RN, IMPA2, INO80C, IQCK, ITGAE, ITGB2, ITGB3BP, ITIH3, ITIH5, ITM2C, JUN, KANSL3, KAZALD1, KAZN, KBTBD3, KCNH7, KCTD7, KDM5B, KIAA2013, KIF13B, KIF15, KIF1C, KIF21A, KITLG, KLHDC3, KPNA6, KRABD3, KRT17, KRT74, KRTAP10-2, LAMC2, LAPTM4A, LAT, LCORL, LGR6, LHX2, LIME1, LINGO2, LINS1, LIPG, LIX1, LMNA, LOXL4, LRP8, LRRC25, LRRC3B, LSM5, LY75, LYL1, LYN, LYRM7, MANEA, MARCHF7, MARK1, MATR3, MBOAT2, MEIS2, METTL22, MIDEAS, MIS18BP1, MLH3, MLLT11, MOG, MOGAT2, MPEG1, MPIG6B, MPP7, MROH9, MS4A7, MT1A, MTA2, MTG1, MTNR1A, MYADM, MYH14, MYO10, MZT1, N4BP2, NAGS, NAIP, NCOA6, NDRG4, NDST4, NECTIN2, NELL2, NFKBIA, NGEF, NGFR, NIBAN2, NKAIN2, NMB, NMNAT2, NOAZFP, NOMO2, NOS3, NPHS1, NR1H3, NR3C2, NR4A3, NRP1, NRSN2, NSMF, NUMB, NXPH4, OAZ2, OGN, OR10AD1, OR10K1, OR10R2, OR4F15, OR4K2, OR4S1, OR52E8, OR5V1, OR6P1, OS9, OXER1, P2RX1, P2RY10, P2RY13, P4HA2, PANK4, PAPSS2, PARVA, PAX9, PBX2, PCBP3, PCDH17, PCDHGA6, PDAP1, PDE4A, PDGFB, PDK4, PEAK1, PID1, PIGA, PIK3C2G, PINK1, PINLYP, PISD, PJVK, PKN2, PLD2, PLEKHH1, PLEKHH3, PLET1, PLIN5, PLK5, PNPLA7, POLDIP3, POLN, POLR1H, PPM1B, PPOX, PPP1R8, PRICKLE1, PRICKLE4, PRKAA2, PRKACB, PRKCI, PRRG4, PRRT1, PTGR1, PTPRD, PTPRM, PTPRZ1, PURA, PVRIG, PYGM, RAB35, RAB5C, RAB9B, RABGAP1L, RAD23B, RAF1, RAPGEF3, RASGRP2, RBM19, RBM38, RBSN, RCAN2, REC8, RECQL4, REEP6, RFT1, RGL2, RIMS2, RLBP1, ROBO1, RPIA, RPL14, RPL30, RPL5, RPS2, RSRP1, RUNX1T1, RYR1, SALL1, SBK1, SCD5, SCIMP, SCLT1, SCN1A, SCN2B, SCRN3, SDK1, SDSL, SEC14L3, SEC61A2, SELPLG, SENP3, SERPINB4, SERPINB7, SERPINE1, SETMAR, SEZ6L2, SF1, SH3RF1, SHANK3, SHISAL1, SHROOM2, SIM2, SIT1, SIX2, SIX5, SLA2, SLC10A6, SLC12A8, SLC16A13, SLC16A3, SLC22A17, SLC25A15, SLC25A6, SLC27A2, SLC30A9, SLC35G2, SLC36A3, SLC37A3, SLC3A1, SLC46A1, SLC46A3, SLC5A2, SLC5A5, SLC6A14, SLC6A9, SLITRK1, SLURP1, SMAD3, SMC1B, SMC4, SMIM18, SMPX, SNX29, SNX33, SNX9, SOX5, SPAM1, SPARCL1, SPIN2A, SREBF2, SRSF3, STATH, STEAP3, STMN1, STRA8, SULT1C2, SULT1C3, SUN2, SURF6, SV2B, SVOPL, SYCN, SYNGR1, SYNPO, SYT14, TAF1C, TAF7L, TAOK2, TAP2, TBC1D8, TCF20, TCF7L2, TCL1B, TCN2, TCTN1, TEX14, TFAP2D, TFCP2, TFCP2L1, TFEB, TGFB3, TGOLN2, THUMPD2, TINF2, TIRAP, TLCD3B, TLE5, TLE6, TLR3, TLR5, TLR8, TMC6, TMC8, TMCO5A, TMEM170A, TMEM255B, TMEM44, TMEM50B, TMEM51, TNC, TNFRSF11B, TNP1, TNRC6C, TNS1, TP53INP1, TPSAB1, TPT1, TRA, TRAM1L1, TRAT1, TRIB3, TRIM16, TRPC4, TSPAN6, TTLL8, TTLL9, TTPAL, TTYH2, UBAC2, UBALD2, UBE2E1, ULBP3, UPF2, USP1, VRK2, VSIG10L, WDFY1, WDR86, WFDC3, WFDC9, WWC1, XPO7, ZBTB26, ZBTB5, ZFYVE27, ZFYVE9, ZIC3, ZNF181, ZNF197, ZNF280B, ZNF280D, ZNF358, ZNF461, ZNF518A, ZNF555, ZNF565, ZNF596, ZNF618, ZNF622, ZNF683, ZNF740, ZNF829, ZNF891, ZSCAN26, ZSWIM3, ZSWIM7
